Paper: PMC11809434
Source: Rummagene, which extracts columns of genes from supplementary tables. Genes are given as human symbols even where the study used another organism, and not in the table's order.

Column: ADVS-12-2409930-s001.docx-0-Antibody
Genes (12): CD68 CCL2 IL6 CCR7 CD14 CXCL10 MAP2K3 IRAK1 CXCL8 CD86 TLR4 MYD88

Column: ADVS-12-2409930-s001.docx-0-Antibody_1
Genes (10): FGF1 ELN KDR PCNA PECAM1 FLT1 FN1 VEGFA PRKCA NOS3

Column: ADVS-12-2409930-s001.docx-1-Gene_name
Genes (23): PDGFRA KDR CCR7 CXCL8 IRAK1 IL6 CD86 VEGFA MYD88 CD14 CD68 PRKCA FN1 MAP2K3 NOS3 GAPDH FGFR1 COL3A1 TLR4 CXCL10 PECAM1 CCL2 ELN
